Source: Rummagene, which extracts columns of genes from supplementary tables. Genes are given as human symbols even where the study used another organism, and not in the table's order.

Genes (5): CLDND1, GOPC, LEF1, LRRN3, MUC1
Column: 12920_2017_318_MOESM1_ESM.xlsx-Sheet1-Gene_Name
Caption: for the genes in the smoking GES can be found in the Additional file **1**  This file contains the RT-qPCR probe and primer sequences for the 5 genes comprising the sGES. (XLSX 38 kb)

Paper: PMC5767057
